Paper: PMC12277234
Source: Rummagene, which extracts columns of genes from supplementary tables. Genes are given as human symbols even where the study used another organism, and not in the table's order.

Column: HSR2-8-e70919.nxml-Table_3-Symbol
Genes (7): PDZD4, MCF2L, OLFM1, CEP295NL, SLC30A1, TSHZ2, TCF7L2
